Gene lists read by software from the paper's tables and supplementary files (Rummagene). Names were converted to human gene symbols, whatever the organism studied; row order is not kept.

Genes (7): RET TGM2 DRD2 DBH SLC5A7 ACHE SYN1
Column: 42003_2022_3478_MOESM6_ESM.xlsx-ddCt-Target
Caption: RNA was isolated, transcribed into cDNA and expression levels were determined by qPCR. The 2-ΔΔCt-method5**3**  Supplementary Data 3

Genes (29): NES TYMS MCM6 PSAP ANXA2 RBP1 BLVRB DHFR IDH1 NQO1 CTSB CRABP2 MCM2 SCG2 TGM2 DCLK1 CDK1 ASL SOD2 MCM4 MT2A MCM5 MCM3 VASP RDH10 SQSTM1 DCX MCM7 ISOC1
Column: 42003_2022_Article_3478.nxml--Unnamed_1
Caption: (TGM2) was identified with the highest fold-change when compared with the undifferentiated cells (i.e. **1**)  Changes in protein expression upon differentiationGene nameTGM2CRABP2RBP1RDH10ANXA2CTSBNESSCG2VASPSQSTM1DCLK1IDH1ASLBLVRBMT2ANQO1PSAPSOD2ISOC1MCM2MCM3MCM4MCM5MCM6MCM7CDK1DCXDHFRTYMS

Genes (579): ACLY PPP1R12B LARP1 MRPL15 SNRNP200 TFCP2 PGM2 NNT MCM7 PPIG GNS RECQL BCLAF1 MATR3 DNAJC10 CAT TIPRL CARHSP1 POLR2L H1-4 DIABLO NAXD S100A11 MCM4 CYP51A1 NDUFS8 FUBP1 CCDC6 CDH2 NPM3 HSDL1 PDPR RNASET2 AFG3L2 LMNB1 RPS8 ATG4B TIMM9 ACAD9 PFN1 MAP7D1 RFC5 B3GAT3 MGAT4B CCDC88A RASA1 GLO1 TIMM13 MRPL58 HNRNPA3 RABGAP1 METAP2 TSNAX SGSH NUDT10 PEX14 PEX11B RPS24 PYGL MRPL24 COG3 TWF1 HDAC1 PAIP1 CDV3 RRAS2 EARS2 HMGB3 PDP1 ORMDL1 PRKCSH MRPL16 CTPS1 PREPL GALM PDIA6 CRELD2 NDUFAF4 GTPBP1 ATP2B1 ATP5PO MFN2 ABCD1 HSD17B4 MRPS18B ITGA3 POGLUT3 DGAT1 ERAP1 PPP6C RCN1 PFKL INPP5K DNASE2 SDF4 PHACTR4 SPCS1 PMPCB MRPS2 CD151 NAT10 ASPH NUB1 TIMCC HNRNPA2B1 PANK4 IGBP1 FUS STX4 KIF13B ACOT2 DDX5 MLST8 YWHAB TXNDC5 NIT1 PPA1 ALDOA GALNT2 SMARCA5 GNPAT ENO1 CCDC124 UBL5 AP1S1 HNRNPA1 PPA2 TFB1M BCKDK SEC63 ELOVL1 EML4 NOP58 SBF1 TMX3 MAN2B1 PML LACTB COX4I1 FBL OS9 MAN1A1 RCN2 G6PC3 ITGA2 EDC3 DRG1 GTPBP4 NAA50 IMPA1 CDC42 EPN2 PLBD2 DERL2 AARS2 ATP1B1 POLR2H MCAM HNRNPU SLC25A24 DNAAF5 H1-5 C1orf198 FUBP3 HSPA5 PABPC4 GAA SNF8 SCRN1 ANPEP PNP GBA1 LUC7L3 PSMC2 LARS1 RFTN1 FKBP9 TUBB2A MRPL34 ATP1A3 STT3B OXA1L ACO2 MPC2 RALY PGAM1 APRT ANXA6 TPP1 ASAP1 NADK2 DNAJC3 ARHGEF40 EFTUD2 HEXA DEK LARP4B PGLS ATP5F1D HS2ST1 PITRM1 PGAM5 CAB39 GATD3 SLC25A22 PGK1 GART MCTS1 TARDBP H1-0 UBXN1 RRP12 MCCC2 GRWD1 CALD1 WDR82 BRK1 SLC7A6 DUSP3 PTGES3 MCU TXNDC12 KIF3B SRSF9 PSAP MRPL54 ACOX1 SUMF1 ELMO2 VDAC2 HADHB H1-2 ATP2B4 WDR26 COX17 YWHAG DERL1 CD47 PDLIM7 DHX38 PHPT1 HNRNPL UBE2J1 LONP1 AGPAT1 MRPS14 MRPL42 COG4 RPS20 APOOL DDX17 MRPL19 NUP188 PCCB POLR2E HEATR1 TRIM28 TOMM70 YWHAH SFN HSD17B12 ATXN10 CLPP CLUH ALG5 BCAS2 MTAP HARS2 EIF3F FKBP7 RMND1 UGP2 LPGAT1 MTX1 AAAS SEL1L KATNAL2 SEC61A2 CTNNA1 NUP155 UBTF LIN7C ABCD3 MRPL40 KHDRBS1 TOMM40 GLMP MRPS33 NARS2 NEXN CBX3 HP1BP3 PIGT MSH2 CYP2U1 HACD2 SMC1A SLC3A2 HYOU1 DDX21 P4HA2 MYLK MAPRE3 MRPS11 EHBP1 GET4 NUP98 NCEH1 HCCS HNRNPUL2 HNRNPH3 ARHGEF12 SCO1 HNRNPUL1 WFS1 BAK1 HNRNPF MOGS ORC3 COA7 WASF2 MRPL52 ALDH2 EIF4H SEC11A GPI PRPF8 MRPL41 RPN2 MSTO1 DYNLL2 GLG1 PAFAH1B3 HNRNPM MRPS35 STX10 TPI1 CTSD FUT8 DARS2 FKBP10 UPF2 ME1 PRORP CMBL GNE MRPL50 HSD17B10 PRCP TRIP12 MRPS7 ASAH1 DHX9 MRPL1 MRPL17 PRRC1 CORO2B ARHGDIA PELP1 ATPAF1 TOMM7 GOLM1 CDC37 GAPVD1 ITGAV ATP5F1B U2AF1 EIF3M NOA1 SSB PCK2 TPST1 MCM2 DYNC1LI1 TAGLN UGGT1 GLRX5 LYPLA1 CYGB ABHD10 PDS5A GLRX3 RFC2 AASDHPPT SNAP23 EPRS1 DCTN4 IARS2 CDC42EP3 YWHAZ EIF2AK2 ATL2 ARHGEF1 SLC25A40 KLC2 HSP90B1 COX6B1 MRPL43 YARS2 AGL NDUFB11 ABI2 SF3B5 OAT ACAA1 GNG12 NOP14 CMC2 BRCC3 RSL1D1 LYPLAL1 TUBB6 ATP5MF PDIA4 TOM1 PTK2 MRPL21 TIMM8B WDR1 CTBP2 USP7 CHST14 MRPL2 MGST2 ATP5F1A CHCHD4 SLC25A13 ILKAP DHX29 EPHA2 ACOT9 FADD HIBCH RPL28 DHODH STRN AK4 TANC1 GGH CALR CTTNBP2NL SPTLC2 CNPY3 ATP1B3 SFXN3 SIAE COMMD9 GFM1 SH3GLB2 BAZ1B PCCA PPIB HSPH1 MRPL11 COXFA4 NSUN4 PHB1 SSBP1 EHD3 RNF40 YARS1 HADHA ATP13A1 NDUFAF2 ANXA5 SLC35B2 PCNA GPRIN1 MRPL22 RRP1 ORC2 MRPS18A AK5 DDX18 ERLEC1 SUB1 BSG CYFIP2 ELP3 GSS AK3 GABARAPL2 MTHFD1L ATPAF2 TIMM50 TIMM8A DNAJB11 SON KIF11 PDIA3 XPO7 SOD2 AGA PLS3 TCAF1 FOXK1 POGLUT1 MIA3 PPAT HSPA14 PDLIM1 MID1 VIPAS39 AFAP1 UBE2V1 ISCA1 MLEC PIP5K1A SUPT16H PRDX2 NOMO2 MRPL30 ACOX3 SFXN1 CHCHD6 YIPF4 EIF3D PLEC SH3BGRL3 MAPK8IP3 CADM1 DCTN3 GID8 BUD31 FARSB HEXB TXN2 MRPL20 PALM2AKAP2 RALA LSM1 HINT2 PPIF PAK4 COX7A2L ACAA2 NAV1 AGPS EIF3J EIF2D ZNF787 SARS2 STXBP3 MTA2 TRMT10C RPS12 DAP3 TMEM214 MRPL53 PSAT1 SRPRB ATXN2 CCAR2 MAPRE2 MCCC1 TMEM165 GNPDA1 MINPP1 MRPL27 AGK GMPPA ACSF2 KIF2A ATP1A1 PDIA5 TPM4 NEDD4L TBCE TUSC3 MRPL51 TBC1D15 LETM1 CEP170 DYNC1LI2 PRKDC PMPCA PCBP3 SERPINH1 TMOD2
Column: 42003_2022_3478_MOESM4_ESM.xlsx-organell_markers-Unnamed_1
Caption: the proteomes of undifferentiated as well as RA- and RA/PMA-differentiated SH-SY5Y cells (see Fig. **1**)  Supplementary Data 1

Paper: PMC9174471
